Paper: PMC7212295 (part 6 of 11)
Source: Rummagene, which extracts columns of genes from supplementary tables. Genes are given as human symbols even where the study used another organism, and not in the table's order.

Column: 9426204.f12.xlsx-A_Biological_Process-Unnamed_72
Caption: Supplementary Table 3: sequences of primers used for RT-qPCR  Click here for additional data file
Genes (40): UBE2A, GLI3, SIX1, INSR, HMBOX1, RNF38, MAPK14, KLF5, RPS24, CCPG1, INTS6, INHBA, GCNT2, CNOT7, CALU, ZNF148, BMP5, CRIPTO, NR1D2, MYOG, SIX4, RREB1, TRAF6, DLC1, GDF5, MXD1, MAPK1, PIK3CG, DENND4A, HIPK3, SIM1, MYO18A, SH3RF1, CXCL5, IRAK4, ZNF132, ARSB, DUOX2, TEAD2, NKAP

Column: 9426204.f12.xlsx-A_Biological_Process-Unnamed_73
Caption: Supplementary Table 3: sequences of primers used for RT-qPCR  Click here for additional data file
Genes (38): HMGA2, ZNF35, BNIP2, GRIN2B, FABP7, ZBED4, NOX1, LMNB1, FGF12, HOXC10, LARP4, XIAP, ZNF260, BRCA1, FARSB, KDM5A, AGO3, WNT16, ARHGAP23, CPEB3, KLF10, SPOPL, CHML, ZIC2, PA2G4, ACVR2A, SETD2, DSTYK, DCLK1, BAMBI, ATXN1, UBE2N, GABPA, PPARGC1A, COPS2, TMT1A, CDC50A, SOCS4

Column: 9426204.f12.xlsx-A_Biological_Process-Unnamed_74
Caption: Supplementary Table 3: sequences of primers used for RT-qPCR  Click here for additional data file
Genes (37): MAP3K2, PA2G4, BMP5, BIRC5, SETD2, ASB11, BARD1, SULF2, FUBP1, NF1, SORL1, ZNF146, INSR, BMP4, PTPRN2, POU2F1, SIX4, NUP37, BTG1, KLF11, CPE, RREB1, CAMK1D, MYOG, SDK2, TNFSF4, PHF8, ESR1, LRRTM4, CD58, TIRAP, BMPR1A, TPR, HOXD9, GLI3, SRPK1, NKRF

Column: 9426204.f12.xlsx-A_Biological_Process-Unnamed_75
Caption: Supplementary Table 3: sequences of primers used for RT-qPCR  Click here for additional data file
Genes (39): MAPK10, SMARCA2, PBRM1, SIGLEC14, ZNF43, RCHY1, MAFF, BMP4, COPS2, TSHR, PPM1A, VCAM1, SNX6, TRERF1, CXCL6, ZBED4, ZNF254, RPS24, TFAP2A, INHBA, ITM2B, TBCK, MDM4, HUNK, ACER3, PDZRN3, ING5, POU6F2, ORC2, PHF8, MLX, MECP2, MAPK13, UBL4A, MYO18A, RAB6A, THRB, NCOA1, TRIM5

Column: 9426204.f12.xlsx-A_Biological_Process-Unnamed_76
Caption: Supplementary Table 3: sequences of primers used for RT-qPCR  Click here for additional data file
Genes (38): NFATC2, CEP43, MAFB, CILK1, ITM2B, EID2B, TRAF6, NR2E1, GDF5, BIRC2, CD36, MAP3K1, TENM1, FER, ING5, ARSB, SMYD2, ZNF264, IDH1, IRAK3, SYNCRIP, CBL, WNK3, NCOA2, ASH2L, SP3, VPS13C, MED13, PLAUR, ARHGAP32, IL31, STRN, SMARCA2, P2RX7, FZD5, CBX4, TRIP11, BHLHE41

Column: 9426204.f12.xlsx-A_Biological_Process-Unnamed_77
Caption: Supplementary Table 3: sequences of primers used for RT-qPCR  Click here for additional data file
Genes (37): PROX1, HSPA5, PRMT6, MED13, BIRC3, NIPBL, MEX3B, RAPGEF2, HEY1, IL16, PEX5L, FARSB, BMP4, EDN1, HMGA2, KRAS, POLR3G, ZNF45, BMP5, NRSN1, BRCA1, CDC50A, HIVEP1, CAND1, BCL11B, OTUD7B, CD40, KSR2, REL, AGL, SP1, CCL20, NEK10, TRIM32, ARPC2, HIPK3, SERPINB9

Column: 9426204.f12.xlsx-A_Biological_Process-Unnamed_78
Caption: Supplementary Table 3: sequences of primers used for RT-qPCR  Click here for additional data file
Genes (38): ESRRG, OSM, ZKSCAN3, KLF10, APC, FBN1, ZNF45, IL7R, WNT16, RNF38, FAS, ZNF776, TGFBR2, FRK, SIX4, TAF4B, BTG1, SURF4, IRAK3, HECTD2, ZNF140, ANGPT1, HEY1, SMCR8, DLC1, DAGLA, AFF4, TET2, COPS2, BMP4, KLHL9, NKRF, YWHAZ, HMGB1, SNRK, RGCC, CNOT6, PTPRN2

Column: 9426204.f12.xlsx-A_Biological_Process-Unnamed_79
Caption: Supplementary Table 3: sequences of primers used for RT-qPCR  Click here for additional data file
Genes (37): TET1, ERCC6, MECP2, SIX4, GLI3, MTR, MLX, HECTD4, FER, HP1BP3, PRMT2, NR1D2, TAF4B, CPEB3, DNAJC3, KLHL5, PTPN2, GCLC, KRAS, IRAK4, CREB1, TSLP, XIAP, SIGLEC14, SS18L1, CMTM6, SP1, TLR6, SSTR2, MED13, UBE2G2, SP3, ZIC2, ALX1, CRIPTO, CLNK, ZNF260

Column: 9426204.f12.xlsx-A_Biological_Process-Unnamed_80
Caption: Supplementary Table 3: sequences of primers used for RT-qPCR  Click here for additional data file
Genes (37): MECP2, PTPN13, CNOT7, ZIC1, ASB11, TEK, NR2E1, RYK, SS18L1, CDK6, NFATC2, BAMBI, ZNF35, KIF14, NOX1, PROX1, IDH1, TEAD1, ZNF148, CALM3, NME1, TAOK3, PAX6, MDM4, TARDBP, ZNF30, HNRNPK, NUP43, YWHAZ, MET, ZNF41, ZIC2, PEAK1, TOX3, TRPS1, RCOR1, RAB27A

Column: 9426204.f12.xlsx-A_Biological_Process-Unnamed_81
Caption: Supplementary Table 3: sequences of primers used for RT-qPCR  Click here for additional data file
Genes (35): DNAJC13, FRK, KAT2B, ZNF536, TEK, ASPN, BMP2K, RCHY1, PTPN14, TAOK3, TMBIM4, SFPQ, BNIP3, INSR, MLX, CREBZF, APC, STK24, RAE1, ASH2L, ZNF423, FUBP1, FGF10, PSMC4, NKRF, PROX1, PKD2, TAF3, AGL, BIRC2, TEAD2, NR1D2, TEAD1, ESR1, NIPBL

Column: 9426204.f12.xlsx-A_Biological_Process-Unnamed_82
Caption: Supplementary Table 3: sequences of primers used for RT-qPCR  Click here for additional data file
Genes (36): ROBO1, WNK3, PPBP, RAD9B, TEAD2, BMPR1A, SURF4, BRCA1, CCPG1, MLX, MDFIC, TAOK1, HEY1, PTPN2, POLR3K, INSR, GDF5, TRAF6, CALM1, STK24, LRRC66, CBL, RREB1, RNF20, IFNG, POU6F2, ANXA7, SP3, GABPA, ZNF655, IMPACT, SMARCA2, KAT2B, ZNF253, CRY1, BIRC3

Column: 9426204.f12.xlsx-A_Biological_Process-Unnamed_83
Caption: Supplementary Table 3: sequences of primers used for RT-qPCR  Click here for additional data file
Genes (33): SNAI1, NCOA1, BAMBI, BCL2, SIN3B, QPCT, BHLHE41, TAF3, ZNF776, GABPA, PLSCR1, PA2G4, CMTM6, NFATC2, DNER, FGF10, BIRC5, UBE2K, MYOG, CD36, PTRH2, LTF, SNX6, UBL4A, IRF4, TAOK1, HMGA2, TFDP2, PKD2, EID2B, TRERF1, MAFB, IFNW1

Column: 9426204.f12.xlsx-A_Biological_Process-Unnamed_84
Caption: Supplementary Table 3: sequences of primers used for RT-qPCR  Click here for additional data file
Genes (32): SGK3, DACT1, CXCL5, CAND1, TEAD2, ZNF534, NR5A2, TRAF6, IFNG, TNFSF4, ALDH1A2, EYA1, NR1D2, MAPK13, ANP32E, NCOA1, SMAD2, TRPS1, MYOG, MAPK14, PRMT2, GCG, SLC26A9, RAB27A, SP1, SMARCA2, BIRC5, NKAP, CRIPTO, CAMK4, NLGN1, PRMT6

Column: 9426204.f12.xlsx-A_Biological_Process-Unnamed_85
Caption: Supplementary Table 3: sequences of primers used for RT-qPCR  Click here for additional data file
Genes (32): PA2G4, MLX, IFNE, SP3, WNK3, GABPA, NEK10, NCOA2, NF1, KLF10, KLF11, APAF1, RAPGEF2, MET, HRNR, SP140L, PTPN22, CPEB3, DNAJC13, HOXC10, TRAF6, SYVN1, FGF10, CBL, MED13L, MED21, DLC1, PIK3C3, CXCL10, TNKS2, TFAP2A, PAX6

Column: 9426204.f12.xlsx-A_Biological_Process-Unnamed_86
Caption: Supplementary Table 3: sequences of primers used for RT-qPCR  Click here for additional data file
Genes (33): PAX9, PAX6, IRF8, KLHL4, PPBP, ATP2C1, CRIPTO, PROX1, MECP2, ACER3, BMPR1A, AAK1, ZIK1, ZNF366, RAB10, FER, HECTD2, ZNF30, IRF6, TADA2A, ZNF532, MYD88, KBTBD7, MTF2, ZNF35, EDN1, CD44, PRMT2, BRCA1, CBX6, SGK2, HIPK3, PBRM1

Column: 9426204.f12.xlsx-A_Biological_Process-Unnamed_87
Caption: Supplementary Table 3: sequences of primers used for RT-qPCR  Click here for additional data file
Genes (32): ING5, HNRNPK, FRK, TLR3, FGF10, PRMT2, BMP4, SLC2A4RG, GFRA1, BIRC2, NCBP2, RGMB, PROX1, TRERF1, GLI3, DACT1, EGFR, LANCL2, KANK2, ZNF536, HECTD4, POU2F1, MYD88, BIRC5, PA2G4, ERP44, UBE2G2, LRCH1, TET3, HAVCR2, BCL2, NEK10

Column: 9426204.f12.xlsx-A_Biological_Process-Unnamed_88
Caption: Supplementary Table 3: sequences of primers used for RT-qPCR  Click here for additional data file
Genes (32): CEP43, BCL2, EI24, PRMT6, GCLC, MECP2, CBX5, CRY1, TSPAN14, PAX6, TET2, TFEC, UFL1, AGO1, SFPQ, MIB1, ITGB1, ZNF134, SMARCA2, CDK15, MAPK14, CHRM3, ZNF655, SPOP, KDM5A, PROX1, TOX3, USP15, BIRC3, BCLAF1, KLF10, IRF6

Column: 9426204.f12.xlsx-A_Biological_Process-Unnamed_89
Caption: Supplementary Table 3: sequences of primers used for RT-qPCR  Click here for additional data file
Genes (32): BIRC5, RNF20, SIX4, ERBB3, TET1, KRAS, NCOA2, DLC1, HNRNPK, HRNR, MED13L, VEZF1, SNAI1, CNTN1, LTF, LTB, SYNCRIP, KLHL9, ZNF254, CCNT1, FRK, TOP2A, CBX4, AHRR, KLF11, PPM1A, NAV2, ADAM22, ZNF776, PRKAA1, MDFIC, PIWIL2

Column: 9426204.f12.xlsx-A_Biological_Process-Unnamed_90
Caption: Supplementary Table 3: sequences of primers used for RT-qPCR  Click here for additional data file
Genes (31): ASH1L, ZNF140, EDN1, NCOA7, TFDP2, BMP10, TADA2A, PRMT2, QPCT, BMPR1A, PRKAA2, GCNT2, ELF1, NIPBL, ZNF534, WNK3, UBL4A, WDR6, PLG, IL7R, DNM3, SOS1, RAB10, LOXL2, CUL4A, ZNF253, PAX6, DDR1, HDAC2, UBE2K, REL

Column: 9426204.f12.xlsx-A_Biological_Process-Unnamed_91
Caption: Supplementary Table 3: sequences of primers used for RT-qPCR  Click here for additional data file
Genes (31): SIM1, KBTBD3, TNFSF4, PPM1F, BCL2, CREB1, TRIM32, PRKAA1, PPP1CB, SP140L, PAX5, VGLL2, IFNG, ZNF132, HMGA2, HEY1, MALSU1, RNF24, CD40, HSBP1, VCAN, ERP44, ITGAV, ROCK2, PROX1, FRK, CD44, PTPN5, SIX1, LURAP1, TSC22D3

Column: 9426204.f12.xlsx-A_Biological_Process-Unnamed_92
Caption: Supplementary Table 3: sequences of primers used for RT-qPCR  Click here for additional data file
Genes (29): RHOH, NR1D2, CRIPTO, EGFR, RGMB, CD33, PAX1, ALDH5A1, PTPN22, FAS, ZNF30, ATRX, SIX4, NR5A2, BCLAF1, CPEB3, TRAF6, PPM1D, BMP10, TLR3, PPP1CC, PRKAA2, ZNF532, KLHL5, TRIM44, TSPAN14, BIRC2, SYVN1, BTG1

Column: 9426204.f12.xlsx-A_Biological_Process-Unnamed_93
Caption: Supplementary Table 3: sequences of primers used for RT-qPCR  Click here for additional data file
Genes (30): ANGPT1, STK10, ZIC2, SERPINB9, NOX1, SNAI1, KAT2B, ALDH1A2, TOX3, MYOG, DLL1, DLC1, YAP1, PIK3CB, PTPN2, XIAP, HP1BP3, ATOH8, PEX2, CAMKK2, KLHL4, PA2G4, PAX9, KLHL8, BIRC3, TNFAIP8, HOXD9, MDFIC, SLC2A4RG, TEK

Column: 9426204.f12.xlsx-A_Biological_Process-Unnamed_94
Caption: Supplementary Table 3: sequences of primers used for RT-qPCR  Click here for additional data file
Genes (27): PAX6, UBE2G2, HOXD13, ZNF134, KLF10, KAT2B, TBX20, PROX1, CBL, NKRF, SIM1, BRCA1, CRIPTO, ESR1, HLA-DQB1, RYK, MPPED2, NR5A2, KIF14, IRF4, PTAR1, RBBP4, QPCT, LANCL2, RLIM, MAPK9, ONECUT1

Column: 9426204.f12.xlsx-A_Biological_Process-Unnamed_95
Caption: Supplementary Table 3: sequences of primers used for RT-qPCR  Click here for additional data file
Genes (27): PLSCR1, RCOR1, SMARCA2, DLL1, CCL13, MLX, GFRAL, BRD7, ACVR1C, MYD88, BMAL2, NEK1, PPM1A, GLI3, SIX1, PROX1, OSM, MIB1, FRK, MED20, MTF2, KLF11, CHM, ZNF254, CRY1, ERBB3, NUP35

Column: 9426204.f12.xlsx-A_Biological_Process-Unnamed_96
Caption: Supplementary Table 3: sequences of primers used for RT-qPCR  Click here for additional data file
Genes (24): IRF6, KLHL9, FRZB, MAP3K9, HMGB1, PHKG2, MLF1, PTGS2, EDN1, EGFR, ZNF253, MTA3, SLU7, PHF8, BIRC5, NR5A2, TRIP12, SFPQ, SLC2A4RG, ZNF43, ITGB8, AKR1C2, DCX, NR4A2

Column: 9426204.f12.xlsx-A_Biological_Process-Unnamed_97
Caption: Supplementary Table 3: sequences of primers used for RT-qPCR  Click here for additional data file
Genes (25): ZNF254, CREB5, AGR2, HAP1, ANXA7, PBRM1, CBL, ZNF132, ASB5, MDFIC, ZNF134, ASH2L, IMPACT, TOX3, FAS, BMP4, ING5, PLAGL1, MAPK1, HDAC2, CUL4A, BRCA1, ERBB3, ROS1, RUNX1T1

Column: 9426204.f12.xlsx-A_Biological_Process-Unnamed_98
Caption: Supplementary Table 3: sequences of primers used for RT-qPCR  Click here for additional data file
Genes (25): MALSU1, BTG1, EID2B, MYO18A, MED21, IER3IP1, HMGB1, SHANK2, GLP2R, ATF7IP, CD40, KBTBD3, ZNF254, YAP1, PTPRZ1, KBTBD7, FNIP2, TEK, IFNG, ARNT2, MAP3K5, PLSCR1, MED13, APBB2, DAP

Column: 9426204.f12.xlsx-A_Biological_Process-Unnamed_99
Caption: Supplementary Table 3: sequences of primers used for RT-qPCR  Click here for additional data file
Genes (26): TRAF6, TRIM32, PPM1F, HDAC2, KLHL5, NR5A2, SLIT3, SIX4, ZFP82, GCLC, S1PR1, RAB2A, TRIM38, SH3RF1, CAMK2G, IL33, SMARCE1, GTF2A1, NLGN1, MTF2, TET1, HP1BP3, ZNF253, BHLHE41, HAVCR2, BNIP2

Column: 9426204.f12.xlsx-A_Biological_Process-Unnamed_100
Caption: Supplementary Table 3: sequences of primers used for RT-qPCR  Click here for additional data file
Genes (26): PRMT6, OTUD7B, TP53TG5, TRIM32, GTF2A2, USP16, FOXB1, ONECUT1, NUP37, TET3, ZNF132, ZNF462, CNOT7, ZNF45, CAMK2G, PTRH2, MAP3K2, HEYL, CDKL2, ZIC2, PROX1, NLGN2, PSMC4, BCLAF1, ING5, MTF2

Column: 9426204.f12.xlsx-A_Biological_Process-Unnamed_101
Caption: Supplementary Table 3: sequences of primers used for RT-qPCR  Click here for additional data file
Genes (24): TFEC, KLHL8, RNMT, ZNF780B, SIX1, ELAVL2, CSNK1G3, DUOX2, ANGPT1, ZIC1, PCGF5, CRY1, MAP3K1, TNFSF4, ATOH8, AKAP13, NRXN1, KLF10, MLLT3, TENM1, SSTR2, BRCA1, CENPF, BRD7

Column: 9426204.f12.xlsx-A_Biological_Process-Unnamed_102
Caption: Supplementary Table 3: sequences of primers used for RT-qPCR  Click here for additional data file
Genes (23): FKTN, BTG1, CDC42BPB, SRSF1, TBX20, ADAM22, ZNF43, RLIM, OSM, BMAL2, COPS2, AHRR, TLR6, IRF8, USP6, ZNF528, DSTYK, TGFBR2, IL33, RYK, ITGB8, PRMT2, TFCP2L1

Column: 9426204.f12.xlsx-A_Biological_Process-Unnamed_103
Caption: Supplementary Table 3: sequences of primers used for RT-qPCR  Click here for additional data file
Genes (24): CSTF2T, AHRR, NCOA7, NR2C2, GRHL1, BNIP3, AIFM1, CHRDL1, NME1, ANGPT1, TRIM37, ZNF41, ASH2L, IL31, SP3, IGF2BP1, UBE2E2, ZNF217, PROX1, BHLHE41, EGFR, CD36, CDC42BPA, ZNF780A

Column: 9426204.f12.xlsx-A_Biological_Process-Unnamed_104
Caption: Supplementary Table 3: sequences of primers used for RT-qPCR  Click here for additional data file
Genes (23): GBX2, PRP4K, IGF2BP2, KAT2B, CAMKK2, GRHL2, SNAI1, MCPH1, CD46, HOXD13, BNIP3, HMGB1, SIX4, NKAP, GCG, CCL20, TEAD1, PTBP3, GLI3, MAPK14, TRIP12, ZNF527, VGLL2

Column: 9426204.f12.xlsx-A_Biological_Process-Unnamed_105
Caption: Supplementary Table 3: sequences of primers used for RT-qPCR  Click here for additional data file
Genes (21): REL, SFPQ, HOXC10, MLLT3, ASB5, PTPRZ1, TLR3, FBXO11, HEYL, SOD2, MLX, ZFP82, HIPK3, IFNG, CASP10, OSM, KANK2, BRD7, ZNF43, LRP6, TEAD2

Column: 9426204.f12.xlsx-A_Biological_Process-Unnamed_106
Caption: Supplementary Table 3: sequences of primers used for RT-qPCR  Click here for additional data file
Genes (22): NR2C2, MAPK13, ALDH1A2, RBL1, HDAC2, TEAD2, ASH2L, YAP1, TRIM2, FBXW2, GABPA, MTA3, ERBB3, ZNF536, HIPK3, ZNF234, SOD2, ATOH8, KBTBD7, MECP2, NFIA, ZNF45

Column: 9426204.f12.xlsx-A_Biological_Process-Unnamed_107
Caption: Supplementary Table 3: sequences of primers used for RT-qPCR  Click here for additional data file
Genes (23): ZNF112, PTPN14, PSMC4, MDM4, RUNX1T1, RAPGEF2, NFIB, SLITRK1, FAS, EPM2AIP1, MAPK10, ZIK1, MYO18A, ELAVL2, PPM1D, SATB1, NRIP1, BRCA1, MDFIC, NCOA1, KCTD6, RNF141, HOXD13

Column: 9426204.f12.xlsx-A_Biological_Process-Unnamed_108
Caption: Supplementary Table 3: sequences of primers used for RT-qPCR  Click here for additional data file
Genes (23): SLITRK6, HDAC8, PRMT2, PRMT6, NIPBL, BMAL2, TRIM32, BIRC5, HLA-DPB1, AEBP2, MYCBP, ZNF528, ATF7IP, ZNF45, PCBD2, ZNF776, CUL4A, STPG1, KCTD7, CCNT2, SNRK, TEK, IWS1

Column: 9426204.f12.xlsx-A_Biological_Process-Unnamed_109
Caption: Supplementary Table 3: sequences of primers used for RT-qPCR  Click here for additional data file
Genes (21): CCNT1, SMARCE1, ZNF41, RAB38, SERPINB9, APC, TFDP2, KLF11, POLR2D, ZNF471, FAS, CAMK2G, ABI2, EGFR, TFCP2L1, ZNF8, SGK3, ZMYM2, BRD7, NCOA2, MXD1

Column: 9426204.f12.xlsx-A_Biological_Process-Unnamed_110
Caption: Supplementary Table 3: sequences of primers used for RT-qPCR  Click here for additional data file
Genes (21): MED13, HOXD13, IFNG, FKTN, TRIM44, TNIK, ZNF527, TAF1A, ACKR3, SAMD4A, TAOK3, GLI3, PRMT2, CPEB3, CAMKK2, CD47, GRID2, RNF2, DLC1, PAX6, PRDM2

Column: 9426204.f12.xlsx-A_Biological_Process-Unnamed_111
Caption: Supplementary Table 3: sequences of primers used for RT-qPCR  Click here for additional data file
Genes (21): HEYL, IRF6, ARHGEF12, MLX, HOXD9, HEY1, TRAF6, PHF8, PROX1, SPTY2D1, BCLAF1, NFIL3, POLR2F, PSMD10, RORA, FABP7, TAOK1, ARNT2, RNF20, TRIM38, TSC22D3

Column: 9426204.f12.xlsx-A_Biological_Process-Unnamed_112
Caption: Supplementary Table 3: sequences of primers used for RT-qPCR  Click here for additional data file
Genes (20): AHR, WNT16, RCOR1, TEAD2, TAF15, ZNF8, PLAGL1, CD9, SGK2, ATRX, TBX20, PRMT2, GDF11, CENPF, KLHL11, ZMYM4, ATF7IP, CAMK4, PTRH2, MECP2

Column: 9426204.f12.xlsx-A_Biological_Process-Unnamed_113
Caption: Supplementary Table 3: sequences of primers used for RT-qPCR  Click here for additional data file
Genes (20): NKRF, FRK, BIRC2, LTBP1, MAP3K2, CREBZF, RORB, NRIP1, NEK10, MBD5, ZIK1, MTF2, NFYA, RHOH, BMAL2, BRD7, RLIM, APAF1, RGMB, ING5

Column: 9426204.f12.xlsx-A_Biological_Process-Unnamed_114
Caption: Supplementary Table 3: sequences of primers used for RT-qPCR  Click here for additional data file
Genes (20): EPM2AIP1, TEK, NR3C1, YAP1, ARNT2, TOX3, ELP2, RYK, KRABD4, MAP3K2, PRMT6, ZNF254, PLAUR, ZFP14, ZNF217, FNIP2, GLRX2, PTPN2, MLX, PAX9

Column: 9426204.f12.xlsx-A_Biological_Process-Unnamed_115
Caption: Supplementary Table 3: sequences of primers used for RT-qPCR  Click here for additional data file
Genes (18): KANK2, NFIL3, TAF15, ELP4, FRK, MLF1, PAWR, ZNF189, ZNF253, LANCL2, HSP90B1, PCDH8, BBS7, NCOA2, PPM1A, ARNT2, NIPBL, FGF2

Column: 9426204.f12.xlsx-A_Biological_Process-Unnamed_116
Caption: Supplementary Table 3: sequences of primers used for RT-qPCR  Click here for additional data file
Genes (17): AGR2, TOX3, IL33, SERPINB9, LSAMP, HOXA10, ZMYM2, RPRD2, PRMT2, KAT2B, HDAC2, CRY1, KLF8, BHLHE41, FUT6, NFYA, TEAD1

Column: 9426204.f12.xlsx-A_Biological_Process-Unnamed_117
Caption: Supplementary Table 3: sequences of primers used for RT-qPCR  Click here for additional data file
Genes (17): BIRC5, SFPQ, TSC22D3, MED13, PCDHB15, XIAP, PLSCR1, GCNT2, FBXO40, CAMK4, TEAD2, ZNF462, GTF2H5, PER3, NKAP, ANO6, ZNF564

Column: 9426204.f12.xlsx-A_Biological_Process-Unnamed_118
Caption: Supplementary Table 3: sequences of primers used for RT-qPCR  Click here for additional data file
Genes (17): NUDT21, ELF1, NFIA, SMCR8, SEMA4F, YWHAZ, EOMES, HEY1, FUT9, APBB2, ATRX, GABPA, TAF3, NFYA, OTUD7B, PLG, NR5A2

Column: 9426204.f12.xlsx-A_Biological_Process-Unnamed_119
Caption: Supplementary Table 3: sequences of primers used for RT-qPCR  Click here for additional data file
Genes (16): CD46, ZMYM4, PCGF5, RHOH, MAN2A1, PPM1D, NFIB, NME1, ZNF780B, GRHL2, HMGB1, CREB1, KLF5, ZNF366, ATP1B4, MBNL3

Column: 9426204.f12.xlsx-A_Biological_Process-Unnamed_120
Caption: Supplementary Table 3: sequences of primers used for RT-qPCR  Click here for additional data file
Genes (16): TRIP11, SRSF10, UBD, DLL1, ZNF780A, MYOG, DNAJC3, NKRF, GLRX2, DCP2, OSM, BRMS1L, TSHR, NR5A2, BRCA1, GTF2F2

Column: 9426204.f12.xlsx-A_Biological_Process-Unnamed_121
Caption: Supplementary Table 3: sequences of primers used for RT-qPCR  Click here for additional data file
Genes (16): GLI3, ZNF217, ZNF585A, ZNF41, ZNF510, GRHL1, MLF1, ERCC6, TOX3, TBL1XR1, MDFIC, MARK1, EGFR, NCOA1, TAOK3, HDAC2

Column: 9426204.f12.xlsx-A_Biological_Process-Unnamed_122
Caption: Supplementary Table 3: sequences of primers used for RT-qPCR  Click here for additional data file
Genes (16): RBBP4, MLX, TARDBP, TGFB2, TOX3, TMBIM4, IFNG, TRIM37, MALSU1, ARNT2, MECP2, NCOA2, FABP7, GRHL2, PHIP, ZNF234

Column: 9426204.f12.xlsx-A_Biological_Process-Unnamed_123
Caption: Supplementary Table 3: sequences of primers used for RT-qPCR  Click here for additional data file
Genes (15): ERBB3, BBS7, ZNF112, TAF3, NIPBL, HEYL, NFYA, NEK7, EDN1, TAOK1, PGR, TRAF6, PPM1D, IRF4, SFPQ

Column: 9426204.f12.xlsx-A_Biological_Process-Unnamed_124
Caption: Supplementary Table 3: sequences of primers used for RT-qPCR  Click here for additional data file
Genes (15): DLX1, TEAD1, HEY1, PCDHB16, TNK1, FRK, NFIA, NR5A2, HSBP1, POLR1B, PPM1F, BIRC5, FRZB, ZNF33B, USP13

Column: 9426204.f12.xlsx-A_Biological_Process-Unnamed_125
Caption: Supplementary Table 3: sequences of primers used for RT-qPCR  Click here for additional data file
Genes (14): TEAD2, AKNA, SCRG1, SIN3B, MTF2, TET2, NFIB, GCNT2, SGK3, ZNF780B, B3GALT6, BCLAF1, NFIA, MYCBP

Column: 9426204.f12.xlsx-A_Biological_Process-Unnamed_126
Caption: Supplementary Table 3: sequences of primers used for RT-qPCR  Click here for additional data file
Genes (13): HAS2, RBM20, ITGA6, GABPA, ZNF780A, KMT2A, SIX4, PHKB, RBBP4, RLIM, TET1, ZNF471, CAMK4

Column: 9426204.f12.xlsx-A_Biological_Process-Unnamed_127
Caption: Supplementary Table 3: sequences of primers used for RT-qPCR  Click here for additional data file
Genes (13): ZIC2, HOXD13, PAX6, INSIG2, ZNF510, B3GALT5, ZIK1, S1PR2, ATOH8, CCNT2, SOS1, IRF6, AGGF1

Column: 9426204.f12.xlsx-A_Biological_Process-Unnamed_128
Caption: Supplementary Table 3: sequences of primers used for RT-qPCR  Click here for additional data file
Genes (13): BRD7, SSH2, PROX1, SGK2, NR2C2, NKRF, FOXO3, ZNF234, TBX20, ZNF217, CCNT1, TLR6, PRMT6

Column: 9426204.f12.xlsx-A_Biological_Process-Unnamed_129
Caption: Supplementary Table 3: sequences of primers used for RT-qPCR  Click here for additional data file
Genes (13): TRPS1, FOXO1, MET, RGMB, NCOA1, PRDM2, FBXO32, FKTN, TARDBP, SPTY2D1, CD46, IGF2BP1, ZNF112

Column: 9426204.f12.xlsx-A_Biological_Process-Unnamed_130
Caption: Supplementary Table 3: sequences of primers used for RT-qPCR  Click here for additional data file
Genes (13): KAT2B, CD44, RORA, TLR3, ZFP28, IGF2BP2, RIPK1, USP13, OSM, ZNF8, SSH1, NCOA2, MLX

Column: 9426204.f12.xlsx-A_Biological_Process-Unnamed_131
Caption: Supplementary Table 3: sequences of primers used for RT-qPCR  Click here for additional data file
Genes (13): ZNF304, AKR1C2, BMP4, EID2B, BRD7, PLSCR1, ZNF354B, MTPN, CREB5, ARHGEF5, AHR, BMAL2, PRMT2

Column: 9426204.f12.xlsx-A_Biological_Process-Unnamed_132
Caption: Supplementary Table 3: sequences of primers used for RT-qPCR  Click here for additional data file
Genes (13): MYCBP, ZNF366, RORB, MTA3, FER, RBM22, BIRC2, TSC22D3, MLLT6, NAB1, NR5A2, ZNF300, NAP1L1

Column: 9426204.f12.xlsx-A_Biological_Process-Unnamed_133
Caption: Supplementary Table 3: sequences of primers used for RT-qPCR  Click here for additional data file
Genes (13): CRP, SOD2, CDK6, ZNF471, PRDM2, BIRC3, MED21, DACT1, RUNX1T1, RHOH, ZFP14, NR3C1, SMAD2

Column: 9426204.f12.xlsx-A_Biological_Process-Unnamed_134
Caption: Supplementary Table 3: sequences of primers used for RT-qPCR  Click here for additional data file
Genes (13): PRMT6, NFIL3, RORA, TFAP2A, PTPN14, HOXD13, PAX6, YAP1, MTF2, ATF7IP, LTF, STK24, FGF2

Column: 9426204.f12.xlsx-A_Biological_Process-Unnamed_135
Caption: Supplementary Table 3: sequences of primers used for RT-qPCR  Click here for additional data file
Genes (13): PROX1, TGFB2, HDAC2, SMARCE1, KLF10, TSHR, AHR, SAP30L, TET3, NR2C2, ARHGEF6, HOXA10, MAN2B2

Column: 9426204.f12.xlsx-A_Biological_Process-Unnamed_136
Caption: Supplementary Table 3: sequences of primers used for RT-qPCR  Click here for additional data file
Genes (12): RORB, COPS2, SPTY2D1, POU2F1, KLF11, SAMD4A, CUL4A, PRKAA1, HDAC2, RGMB, MED20, GRIP1

Column: 9426204.f12.xlsx-A_Biological_Process-Unnamed_137
Caption: Supplementary Table 3: sequences of primers used for RT-qPCR  Click here for additional data file
Genes (13): APC, HMGA2, EDN1, HEYL, HMGN5, ZNF8, AAK1, MLF1, PRKAA1, USP16, NR3C1, TFEC, ZNF624

Column: 9426204.f12.xlsx-A_Biological_Process-Unnamed_138
Caption: Supplementary Table 3: sequences of primers used for RT-qPCR  Click here for additional data file
Genes (13): PHLPP1, CLU, ROCK2, SMARCAD1, PRMT2, DLC1, CENPF, TOX3, UBE2N, BMAL2, AHRR, APBB2, INHBA

Column: 9426204.f12.xlsx-A_Biological_Process-Unnamed_139
Caption: Supplementary Table 3: sequences of primers used for RT-qPCR  Click here for additional data file
Genes (13): MLLT3, YY1, PRKAA2, NCOA7, ZNF564, MLLT6, RLIM, SRSF10, ESR1, NR5A2, HSBP1, FABP7, CPE

Column: 9426204.f12.xlsx-A_Biological_Process-Unnamed_140
Caption: Supplementary Table 3: sequences of primers used for RT-qPCR  Click here for additional data file
Genes (13): MAP3K5, BCL6B, ZNF217, MDFIC, HMGN5, VGLL2, XIAP, PHOX2B, ZNF585A, BMAL2, RAB5A, PEX2, ZFP14

Column: 9426204.f12.xlsx-A_Biological_Process-Unnamed_141
Caption: Supplementary Table 3: sequences of primers used for RT-qPCR  Click here for additional data file
Genes (12): PROX1, EOMES, EGFR, FBN1, CBL, NFIL3, EFEMP1, FAS, TLR3, TARDBP, MED21, ZNF286A

Column: 9426204.f12.xlsx-A_Biological_Process-Unnamed_142
Caption: Supplementary Table 3: sequences of primers used for RT-qPCR  Click here for additional data file
Genes (12): SAP30L, BMPR1A, ANKRD49, BMP5, PPM1A, YAP1, EGFR, ZFP30, ZNF860, MTF2, PPM1F, KRAS

Column: 9426204.f12.xlsx-A_Biological_Process-Unnamed_143
Caption: Supplementary Table 3: sequences of primers used for RT-qPCR  Click here for additional data file
Genes (11): SFPQ, F2R, KANK2, CAMKK2, NR4A2, MAPK9, DYRK3, ZNF84, RNF20, FRK, PAX9

Column: 9426204.f12.xlsx-A_Biological_Process-Unnamed_144
Caption: Supplementary Table 3: sequences of primers used for RT-qPCR  Click here for additional data file
Genes (12): BCLAF1, SATB1, BMP4, ATP1B4, ZNF624, SMARCE1, IMPACT, PTPN22, MED20, ZNF207, PTPN2, LRP6

Column: 9426204.f12.xlsx-A_Biological_Process-Unnamed_145
Caption: Supplementary Table 3: sequences of primers used for RT-qPCR  Click here for additional data file
Genes (11): ERBB3, ZNF780B, ZNF326, APBB2, XIAP, NR4A1, POU3F3, CREB1, ARNT2, PIK3CB, MAPK9

Column: 9426204.f12.xlsx-A_Biological_Process-Unnamed_146
Caption: Supplementary Table 3: sequences of primers used for RT-qPCR  Click here for additional data file
Genes (11): ZFP37, TAF1D, CXCL10, ZNF780A, CCN1, PIAS2, HOXD13, EIF4E, PNMA1, NFYA, MDFIC

Column: 9426204.f12.xlsx-A_Biological_Process-Unnamed_147
Caption: Supplementary Table 3: sequences of primers used for RT-qPCR  Click here for additional data file
Genes (11): ZNF322, TFDP2, SRSF10, PIK3CG, ZNF8, PIAS1, FRZB, ASCC1, ZNF234, RGCC, TAF1B

Column: 9426204.f12.xlsx-A_Biological_Process-Unnamed_148
Caption: Supplementary Table 3: sequences of primers used for RT-qPCR  Click here for additional data file
Genes (11): ZNF112, TBL1XR1, MYO18A, BMAL2, ZNF585A, IFNG, ATOH8, ZNF33B, PPP1R12A, ATP1B4, SP1

Column: 9426204.f12.xlsx-A_Biological_Process-Unnamed_149
Caption: Supplementary Table 3: sequences of primers used for RT-qPCR  Click here for additional data file
Genes (11): TRAF6, SP3, BNIP2, YAP1, EGFR, POLR1F, FGG, POU3F3, NFIA, KAT6B, ZNF286A

Column: 9426204.f12.xlsx-A_Biological_Process-Unnamed_150
Caption: Supplementary Table 3: sequences of primers used for RT-qPCR  Click here for additional data file
Genes (11): MAP3K2, PLAUR, MTF2, ZNF860, MAFF, KAT6A, NRIP1, KAT6B, ZNF616, TCEAL5, MYCBP

Column: 9426204.f12.xlsx-A_Biological_Process-Unnamed_151
Caption: Supplementary Table 3: sequences of primers used for RT-qPCR  Click here for additional data file
Genes (11): PHIP, RNF20, NFIL3, HUNK, ZNF471, PAX9, TAF4B, GDF11, ZNF615, TAF1A, ZNF317

Column: 9426204.f12.xlsx-A_Biological_Process-Unnamed_152
Caption: Supplementary Table 3: sequences of primers used for RT-qPCR  Click here for additional data file
Genes (10): NUP35, SATB1, IRAK3, LANCL2, TCEAL4, AGR2, MAP3K1, PGR, LHX4, SMARCE1

Column: 9426204.f12.xlsx-A_Biological_Process-Unnamed_153
Caption: Supplementary Table 3: sequences of primers used for RT-qPCR  Click here for additional data file
Genes (11): POLR2F, HOXD13, KSR2, ARNT2, ZNF217, DLX1, TCEAL3, ANGPT1, ZNF436, CRY1, BMPR1A

Column: 9426204.f12.xlsx-A_Biological_Process-Unnamed_154
Caption: Supplementary Table 3: sequences of primers used for RT-qPCR  Click here for additional data file
Genes (11): NFYA, SSBP2, THRB, PLAGL1, NOTCH2, MAPK1, IRF8, AKNA, SPTY2D1, RYK, WIPI2

Column: 9426204.f12.xlsx-A_Biological_Process-Unnamed_155
Caption: Supplementary Table 3: sequences of primers used for RT-qPCR  Click here for additional data file
Genes (11): BRD7, ZNF551, TGFBR2, ONECUT2, ZFP28, BNIP3, BIRC5, KMT2A, ASCC1, ZNF8, PCBD2

Column: 9426204.f12.xlsx-A_Biological_Process-Unnamed_156
Caption: Supplementary Table 3: sequences of primers used for RT-qPCR  Click here for additional data file
Genes (11): ARNT2, ZNF354B, PSEN1, ZNF793, DNAJC3, ZNF33B, ONECUT1, AHRR, BRD7, GCG, BMAL2

Column: 9426204.f12.xlsx-A_Biological_Process-Unnamed_157
Caption: Supplementary Table 3: sequences of primers used for RT-qPCR  Click here for additional data file
Genes (10): SIX1, FOXB1, HIPK3, MCPH1, EGFR, NFIA, SF3B1, ZNF792, PPM1A, FOXO3

Column: 9426204.f12.xlsx-A_Biological_Process-Unnamed_158
Caption: Supplementary Table 3: sequences of primers used for RT-qPCR  Click here for additional data file
Genes (10): HMGB1, ZNF616, ZNF790, KANK2, TRIM44, IL33, VCAN, FOXO1, TAOK3, CAMKK2
